Paper: PMC9871032
Gene lists read by software from the paper's tables and supplementary files (Rummagene). Names were converted to human gene symbols, whatever the organism studied; row order is not kept.

Column: 41392_2022_1208_MOESM1_ESM.docx-1-Antibody
Caption: to IL-2Rα in a stable manner and substantially augment the recycling of IL-2 (Fig. **1a**)  SUPPLEMENTAL MATERIAL
Genes (12): CD27, SELL, CCR7, CX3CR1, BST2, ITGAE, NT5E, CD80, KLRG1, CD44, PTPRC, CD24

Column: 41392_2022_1208_MOESM1_ESM.docx-1-Antibody_1
Caption: to IL-2Rα in a stable manner and substantially augment the recycling of IL-2 (Fig. **1a**)  SUPPLEMENTAL MATERIAL
Genes (10): MRC1, CXCR3, IL7R, CD86, CXCR5, GATA3, CD8A, CTLA4, CD4, CCR6
